Gene lists read by software from the paper's tables and supplementary files (Rummagene). Names were converted to human gene symbols, whatever the organism studied; row order is not kept.

Genes (14): TLR7, FN1, TNF, GAPDH, TWIST1, TIMP1, ADRA1A, PPARG, COL3A1, COL1A2, COL1A1, ITGB3, IL6, TRPV1
Column: 41419_2022_5452_MOESM1_ESM.docx-0-GENE
Caption: cells were purchased from XenoTech, and LX2 cells were obtained from Millipore. WI38 and THP-**1**  Supplementary Information Table 1

Paper: PMC9709168
